Source: Rummagene, which extracts columns of genes from supplementary tables. Genes are given as human symbols even where the study used another organism, and not in the table's order.

Genes (13): CD52, CCL5, CD3E, GZMB, CD3G, CD247, DLG5, HSPA1A, CD3D, THBS1, XCL1, LILRA5, DKK1
Column: 41467_2025_61713_MOESM1_ESM.pdf-6-HSPA1B

Genes (15): APC, MUC16, FAT4, TP53, DNAH5, TTN, APOB, LRP1B, RYR1, CSMD3, KRAS, OBSCN, PCLO, SYNE1, BRAF
Column: 41467_2025_61713_MOESM1_ESM.pdf-8-Unnamed_0

Genes (15): TP53, CSMD1, MUC16, BRAF, KRAS, FSIP2, DNAH5, APC, OBSCN, ACVR2A, SYNE1, RYR2, RYR3, TTN, FAT4
Column: 41467_2025_61713_MOESM1_ESM.pdf-8-Unnamed_3

Genes (15): OBSCN, APC, RYR2, FAT3, TP53, TTN, FLG, PIK3CA, FBXW7, KRAS, MUC16, DNAH11, FAT4, SYNE1, HYDIN
Column: 41467_2025_61713_MOESM1_ESM.pdf-9-Unnamed_0

Genes (15): LRP1B, APC, OBSCN, CSMD1, TTN, FAT4, CSMD3, MUC16, TP53, ZFHX4, KRAS, PIK3CA, DNAH5, SYNE1, RYR2
Column: 41467_2025_61713_MOESM1_ESM.pdf-9-Unnamed_3

Genes (6): RYR2, TCF7L2, FAT4, SMAD4, MUC16, TP53
Column: 41467_2025_61713_MOESM1_ESM.pdf-13-APC

Genes (301): SLC7A6, PIGU, RNF170, DAB2, STAU1, PAN3, NCBP2, SYS1, ARFRP1, LAS1L, CDK5RAP1, QPRT, ATP9A, SOX4, GOLGA7, PRELID3B, IGBP1, TP53RK, RNASEH2B, MED4, CYP2S1, CHMP4C, LDHB, NCOA3, DARS1, NKAP, ALKBH3, PROSER1, CXCL14, PAK1IP1, C2, ESF1, LCN15, DDAH2, CCDC85B, UTP4, CAPZA2, SCML1, ARID3A, PTPRO, DNTTIP1, ARMC1, BCL2L1, EIF3E, PCIF1, DYNLRB1, UCHL3, IMMP2L, IRS2, GID8, AHCY, VMA21, COX19, EPB41L5, PLAGL2, CPNE1, DDX27, PET117, SCARB1, GGH, ABHD12, CTSA, RPIA, SLC38A5, NDRG3, TRPC4AP, RIDA, UBAC2, BOP1, FNTA, ASCL2, RNF114, BLCAP, ACOT8, NAE1, NFS1, PQBP1, YWHAB, RAE1, PRPF6, PFDN4, FMR1, YAE1, CCDC34, UBE2C, HSD17B10, PDRG1, PDPK1, TIMP3, C8orf33, CCT6A, NSDHL, ASPSCR1, PLCB4, PRAP1, XRN2, CSE1L, COMMD7, RALGAPB, SPATA13, NKD1, RPUSD1, ADIRF, RNF113A, PRKDC, TPX2, LY6G6F-LY6G6D, FASTKD4, DNAJC15, CDK8, EEPD1, NEK3, SPRYD7, NUP42, UPF3A, UTP23, MALSU1, MCTS1, CXCL3, PGRMC1, IFT52, POFUT1, TIMM17B, MRGBP, PRSS23, PARD6B, EPB41L1, STX16, CDC16, CHD6, VBP1, RBMX2, KRT23, DPM1, GPCPD1, EREG, SLC35H1, PROX1, FGGY, CCL20, CDK4, CYB5B, GLA, GTF2IRD1, RAB22A, NAA20, OSER1, SNRPB2, TXNDC9, NIP7, TOMM34, TPD52L2, EIF2S2, SLC20A2, SLC52A2, SLC3A2, PLTP, PMEPA1, PRR15, IPO5, MRPS31, AVL9, YTHDF1, NEU1, GTF2F2, PEX16, SINHCAF, RUBCNL, ARFGAP1, SCAND1, RBM39, ADRM1, TBC1D4, SUPT20H, RBIS, PCID2, HELZ2, ADISSP, NUDT4, IFITM1, EIF6, C1GALT1C1, ATP6V1H, LAMP2, ASXL1, CYP2W1, DEFA6, DNAJC5, RTF2, CHCHD7, TSC22D1, STK4, ATP5F1E, CEBPB, UBA2, MYC, TNNC2, EDN1, PLIN2, MRPL13, PEPD, DIDO1, TRIB3, GPSM2, ARHGAP45, TXLNG, TOP1MT, COMMD6, RRS1, CARS2, HM13, TSPAN6, TCF7, RPN2, FN1, LYPLA1, SMIM26, BNIP5, HIBADH, ANO9, STRAP, RAB5IF, SERINC3, GAL, POLR1F, UTP14A, OGFR, GNPDA1, TIMM8A, CRIPTO, FUNDC2, RP9, PDP1, LAPTM4B, SNRPB, HUS1, PHF20, ABRACL, DPEP1, RB1CC1, AREG, PCMTD2, DKC1, OSBPL2, RRP9, MED30, KPNA3, AURKA, AXIN2, DCAF13, PSMA7, SLC2A8, CTSH, ZMYND8, ZNF503, ZDHHC9, UCKL1, CSNK2A2, EXOSC5, ZC3H13, COPS5, TRAP1, FERMT1, RPRD1B, GTF3A, SLC5A6, FBL, NELFCD, RNF43, FARP1, NHLRC3, FTL, ZFAND1, NAA10, MICU2, SERPINE2, RNF6, VAPB, BCAP31, MPLKIP, SUCLA2, NXT1, CTNNBL1, MRPS24, EIF3H, LAGE3, EMD, NDFIP2, RAB20, PSPH, RALY, CDC25B, ARL4A, EDEM2, ERGIC3, SLC29A1, GPALPP1, GABRE, NIT2, MRPS17, MAPRE1
Column: 41467_2025_61713_MOESM4_ESM.xlsx-S13-Supplementary_Data_13_Expression_pattern_template_of_iCMS_marker_genes

Genes (277): FAM107B, MBP, TCIRG1, FLII, HIF1A, NPTN, ANPEP, ITLN1, CARD16, AKAP19, PLLP, TP53I3, ACADS, MIA3, ATP8A1, ALDH6A1, FRMD4B, CCDC68, ABHD3, IMPACT, CDC50B, NAA38, ASRGL1, GSTZ1, RARRES1, GCNT3, CEP70, SPRED1, TRIP11, SLC37A1, FCGBP, TC2N, GBA2, SPDEF, SLC22A23, TSPAN1, QSOX1, SMAD4, FAM114A1, LRP10, ERN2, B3GNT7, TUBB2A, DGLUCY, RGMB, SLC9A1, TLN2, NBL1, FFAR4, B3GALT5, AGR2, ST6GALNAC1, CREB3L1, CA2, SLC9A2, KLF2, PTGFRN, MMP28, IQGAP2, KCTD12, ATP2A3, CA7, SCNN1A, RASSF6, MFHAS1, REG1A, CASZ1, CTSE, LGR4, CXXC1, NFIC, TOR4A, GALNT12, L1TD1, AHNAK, BCAS1, CDKN2B, P2RX4, NUMB, SLC25A37, TFF3, ANG, FOXA3, DMBT1, CRIP1, BAIAP2L2, TNFRSF11A, IMPA2, ARSA, DIP2A, PDLIM5, GALNT5, RELCH, RHBDL2, PADI2, FA2H, PLA2G10, STING1, PPP4R1, DEGS2, MLPH, DHRS1, LMF2, KLF9, ACER3, SPON1, SMPDL3A, ELAPOR1, CHCHD10, ENTPD8, UGT2B17, RIOK3, ZNF24, MAPRE2, PPP3CA, PLA2G2A, NPDC1, AKT1, MPDU1, MCU, PIAS2, CCNG2, DENND2A, SERPINA1, CCAR2, SMAD2, LMAN1, MIA2, REG4, EDEM3, LMNA, NDRG2, C18orf32, FOXP1, GSDMB, PPP2CB, POLD3, GSKIP, LRRC26, PCM1, RNF138, RETNLB, TMED10, NEU4, CAMK2D, HIPK1, CA12, LIMA1, CLCA1, IFI27L1, TENT5A, UGDH, SYT13, CYSTM1, GSR, MUC5B, HES4, GALNT1, FABP2, PTPRF, PAPSS2, MPPE1, GSN, SHROOM3, GPT, SEC24D, LMO4, RHOBTB3, RNASE1, SOCS6, PALLD, LPCAT4, CANT1, STXBP5, MYO5C, TSPAN13, SGMS2, PYY, MATN2, RASD1, HID1, ATP8B1, SLC35A1, SLC6A14, IL18, ST3GAL4, GNAQ, HEPACAM2, DOCK5, NUCB2, GBP3, GOLM1, RNF19B, LXN, GPRIN3, SAMD5, COPG1, LGALS2, GALNT7, REP15, MUC2, ENOSF1, NUDT8, ANXA13, PTAR1, CLCA4, ALDOB, AKR7A3, TPSG1, CRELD2, GOLM2, RCOR1, TCEA3, IER3IP1, RAP1GAP, CLSTN1, LAMA3, SMCO4, SLC66A2, MUC1, NR4A2, SH3BGRL3, NR3C2, ABO, BTBD6, PDE4DIP, AGR3, PPP1R12B, SLC28A2, UNC13B, TNIK, KCNK1, SLC4A4, HSD17B2, FGFBP1, VILL, CDC42EP5, IGFBP2, VAPA, SPINK4, SMCHD1, VAMP2, PIGR, VSIG2, CRACR2B, S100A14, TMED7, UGT8, MUC4, FOXA1, PLAC8, ATP5F1A, ASAP2, NEO1, STXBP6, C12orf57, NDUFV2, AKAP13, SMIM31, FBXW5, TMEM263, KLK1, PTPRH, SMIM14, CHD3, HIPK2, TYMS, PTPN18, REG1B, SIPA1L2, IL1R2, AMN, ERGIC1, NHSL3, SCP2, CKAP4, RNF11
Column: 41467_2025_61713_MOESM4_ESM.xlsx-S13-Unnamed_1

Genes (70): LIPG, KDELR3, TMEM92, REG3A, TYMP, RAB15, RAMP1, AGRN, TFF1, CA9, LPIN1, EPS8L1, CDKN2A, BNIP3L, C4BPB, COL16A1, RGS10, SDR16C5, CLU, DNAJC10, RASL11A, SYTL1, GFUS, TM4SF4, IFI6, CFD, ADAM9, MYOF, ATL3, KLK11, KRT7, TVP23B, S100A13, MUC17, PPP6R1, EGLN3, DPYSL2, FUT8, RGS2, DEPP1, DUSP4, ANKRD36C, F3, CD55, TRIM29, AOPEP, STIM2, CDC42EP1, PLAAT4, PMP22, SERPINB5, TFF2, CCN1, WARS1, ATP1B1, TNFRSF10B, MMP7, MUC5AC, PRSS2, PFKP, TPGS1, SEZ6L2, ME1, COXFA4L2, S100P, CTNNBIP1, LYZ, AQP3, IFI16, ANXA1
Column: 41467_2025_61713_MOESM4_ESM.xlsx-S13-Unnamed_2

Genes (54): PHYH, CDHR1, CA4, AKAP1, TLE2, VAV3, ATP10B, CFTR, SLC39A5, NOX1, DDC, CKB, FABP1, CEACAM7, GJB1, MS4A12, SMAP1, SLC26A2, PKIG, MAVS, KLC4, TFCP2L1, CEBPA, PCSK1N, ZBTB10, ESPN, UGT2A3, GPR15LG, ST6GAL1, MAPK13, A1CF, RETREG1, AIFM3, PM20D2, AQP8, SHD, NUAK2, THBS1, PID1, MEP1A, ARSL, SATB2, FCGRT, CDX2, NXPE4, SEMA5A, MOGAT3, PPP1R14D, HNF4A, SLC26A3, CHP2, SPINK1, ID1, SELENOP
Column: 41467_2025_61713_MOESM4_ESM.xlsx-S13-Unnamed_3

Genes (612): GRSF1, RRP1B, MAT1A, TNFRSF19, THBS2, ACTA2, MAP4K4, S100A10, CD2, ZBTB34, PDE6B, TUBA1C, CD22, PODXL, PKM, IGF2BP3, GPX2, NAF1, SCGB2A1, ABCC4, PCOLCE2, DUOX2, PTGDR2, ULBP2, GSPT1, PDC, PMCH, SFRP1, LPGAT1, CCNE1, LRP2, AVPR1B, FBP1, SNCB, FN1, MDM2, PAX5, SIRT1, ENPEP, FDFT1, HDLBP, ACTG1, ASB2, IL15, DRD4, CPXCR1, VGF, SYP, FLNA, LRRC8A, SMAD4, FTCD, CCL22, GPD1L, FGF11, NDRG1, FSCN1, ADNP2, HSP90B1, PTRH1, PLAAT3, FSTL1, MVD, TIMP1, SEMA3A, FAM221A, LRRFIP2, AMH, GAST, SERPINA1, OGDHL, SEMA3D, TP63, TACSTD2, KLK10, GSTM5, IL1A, GDF15, AKR1C4, CD19, RBCK1, ACSL5, NPR2, DTX3L, SRC, ALDOB, CCL18, MFN2, GABRA4, RETNLB, DAPK1, OLFM4, CHDH, NOX1, NOPCHAP1, RPS25, SLC6A1, PLA2G4D, MAL, EREG, KIF15, SCD, DENND5B, TMCO6, ITGB1, SLC1A5, ACTR3B, YWHAB, GNAI3, TDRD7, DCBLD2, POMT1, SCG2, IKBKG, PHAX, PSMD3, LIPG, IGFBP2, CXCL10, PCSK5, MYH2, ZFPM2, MCM4, TERT, PGR, BCCIP, RHNO1, DUOX1, INHBB, CIMIP2A, CDKN2B, HS2ST1, WWTR1, VAMP7, MCHR2, SKAP1, DDTL, DPP7, ENO3, PTGDS, ZBTB44, PTPN3, SOWAHA, ZNF426, MID1, GLP2R, PDE1B, KRAS, DDX52, SLCO4C1, MINPP1, FGF19, KICS2, MSH6, ATG16L2, PGM2, RPP14, DMBT1, CPA3, ATAD2, COL1A2, PABPC1L, HSPA8, SFRP2, SLC27A3, RLN3, CCL5, CAPRIN2, SPOCK1, GPD1, MPO, ITPRIP, TRIP13, LIF, CXCL11, NHP2, IL36R, ALKBH5, SERPINE1, CRLF1, NAT2, XCR1, MTMR7, LEF1, QRFP, HMGCS2, MSLN, ACVR2A, PLCG2, CXCL13, CXCL5, UGT2A3, TG, NHLRC3, CCL3, FGFR4, JAG2, PLP1, HAX1, HCRTR1, ORM1, VEGFA, CCL2, NEK4, PEX14, DPYSL3, CCNB1, BLACAT1, SH3BP2, SMC1B, AGPAT1, AGMAT, NOS2, SHOC2, SIX4, TTC22, SRD5A3, GPX3, NOTCH2, INHBA, CS, PNPLA4, BID, TM4SF4, ANKRD16, LUZP4, ISY1, CD36, KIF13B, LARS2, SLC2A3, DUSP21, TMPRSS2, CDH6, FABP4, PLCE1, OBSL1, ACOX1, AGAP2, ACSL1, IL20RB, FLOT1, GJA1, DNAJB1, UVRAG, PLOD3, BLMH, IL7, WNT11, CPT1C, GABRA3, DACT1, TAGLN, PAOX, CXCL12, DACT3, NVL, AOC1, CCL28, SGPP2, PLK1, ERO1A, MAPK9, NPR3, NOX4, GPC1, VIM, ALCAM, CTSD, TGFB1, SPHK1, ADGRL4, IMPA2, LCN1, MMP1, ACOX2, CDC25C, PSME1, CISH, PROK1, GFRA4, STC1, MMP9, LYN, CD109, AMACR, PMM2, SPIB, APC, MRPL52, PIK3CA, CCL4, SLC4A2, PLAU, ECM1, HEYL, EFEMP1, SCTR, MAPKAPK3, RAB3B, RAET1E, FAM117B, TENT5C, PIGR, PPARGC1A, MPC1, GAS6, CCNG1, POLG, CELF4, PSPC1, RASGRP2, CTNNB1, POSTN, AP5B1, TNFAIP8, BRCA1, SLC10A2, S100A2, KLC4, CCL19, FGF18, DUSP18, ACOT8, CCL21, SDCBP, CXCL8, BMP4, S100Z, KCNE4, ALPP, CXCL1, CLEC16A, MBTD1, CAV2, CBLN2, PEA15, CDKN2A, PTPRB, GLDN, TDRD6, FOXM1, GADD45B, ALOX12B, CYP2D6, LTB4R, CSGALNACT2, ADIPOQ, PLIN4, PABPC3, TUBB2B, CDS1, RBP1, PPIP5K2, PRKDC, SFRP4, ATG4B, SPG7, MCMBP, NUP50, ENOPH1, MTUS1, GZMB, TP53, ANGPTL5, MC1R, DLC1, CT45A1, MMP12, MEST, ALOX15B, BMP5, PTGES3, SLC38A9, FKBP1B, VIP, F2RL1, CCL20, ULK1, KRT6A, BATF, GTF2A2, ATG5, PHF20L1, ADCY5, S100A3, GSTM2, HDC, COL3A1, ENDOU, LDB3, TNS1, WNT5A, RHOC, NRG1, PLXNB3, CYP2S1, TNFRSF11A, DNAI4, BEX4, OSBPL3, LPCAT1, CERS6, SAV1, MAGEE1, GCNT2, CMPK2, UTS2, S100A14, FRMD6, RORC, PCSK1, PPP1R15A, FOXD4, DDIT4, CCNB3, PAFAH1B3, LRPAP1, EPHB2, LAMP5, LGR5, PTEN, NLGN3, CAV1, CD55, MPHOSPH6, DST, GABRR2, HSPB1, NFE2L3, NUP62, SOX17, NFATC1, ACOT11, CTSL, METTL2B, GNPDA1, ESM1, SEPHS1, BCL6, ACAA2, CSNK1A1, ITGA5, IL1R2, CPT2, KRT85, ITGA3, RPL3L, SEZ6L2, PNLDC1, PRR14L, CASP6, UGT2B17, PTRH2, PAEP, IZUMO2, HAMP, LRTM1, TMEM270, SLIT2, ABCA1, TERF2IP, AXIN2, MSH2, CD1B, AOC2, NT5E, LEP, NPFF, FCER2, SHC1, CD177, CXCL2, HCFC1R1, LAMA2, R3HDML, ORAI3, EGFR, CCL24, MLH1, LECT2, PFDN6, TGFBR2, MIPEP, LIMK1, CLU, ATG13, SLC4A4, SORCS2, ULK3, DAPK2, C5AR1, TPM1, TFAP2C, MRPS18C, XDH, CDK1, PEX3, NCOA7, BCAT1, CUBN, RPS6KA1, DGKB, NGF, YTHDC2, RNF113A, ACADL, ZC3H12C, LAMC2, CYP24A1, ELL, INPP4B, AK2, POU4F1, ABCD4, CCL8, CYB5R3, LEMD1, P4HA1, PHYHIPL, CXCL3, CDC20, IRF1, TM4SF1, LAYN, SFTA2, UCN3, FASLG, SPAG4, CEBPB, EPHA8, FUCA1, PLOD2, PTPN14, FGF2, SPP1, ZDHHC21, VTN, CAPN2, FLT3, CR2, UBAP2, DKK3, STMN1, FASN, CCAR2, DKK1, CRP, CLPSL1, LRRC59, PUS7, ILK, CAPN10, ZC3HAV1L, EPHB3, ELL3, CASP1, SEMA3F, DOCK2, GPR15LG, IL27, MAGEA1, THBS1, DNAJB9, OSBPL9, JUP, MRPL35, RPN2, NOVA1, HES6, PRELID2, EEF1A2, OXTR, SIGLEC7, PGPEP1L, PTH1R, UCN, INSIG2, TRIOBP, GPRC5B, POLE, NGFR, TRAF3, ENPP2, IGFBP3, PTGDR, KYAT1, GJB6, JDP2, LCA5, RPS6KB1, DENND6B, BNIP3L, STC2, PNPO, S100A4, IL23A, OAS1, JUNB, PRICKLE1, EIF4A2, HOXC6, CXCL9, NR3C2, COX17, USP14, CDC25A, KIF26B, NTF4, ADA, CLCA1, GSR
Column: 41467_2025_61713_MOESM4_ESM.xlsx-S14-Unnamed_2

Paper: PMC12267411
